Paper: PMC11447887
Gene lists read by software from the paper's tables and supplementary files (Rummagene). Names were converted to human gene symbols, whatever the organism studied; row order is not kept.

Column: CAS-115-3439-s001.docx-2-Biomarkers
Genes (12): FASLG GZMA PDCD1LG2 MMP12 CD5 GZMB CCL20 CD8A TNFSF10 CCL19 LAMP3 CD83

Column: CAS-115-3439-s001.docx-3-Biomarkers
Genes (14): FASLG GZMA CD5 CXCL8 TNFSF10 CD83 CA9 MMP12 CCL19 CXCL13 CD4 PGF GZMB CD8A

Column: CAS-115-3439-s001.docx-4-Biomarkers
Genes (9): CD8A CCL19 TNFSF10 VEGFA CD5 GZMA MMP12 FASLG CD83

Column: CAS-115-3439-s001.docx-6-Unnamed_1
Genes (33): CD5 CXCL11 CCL19 VEGFA HGF PGF EGF FGF2 GZMA CXCL13 CXCL8 CD8A MMP12 TNFSF10 ICOSLG CD244 CA9 CCL23 IL10 CD83 IL6 TNFRSF12A PDCD1 IL7 CCL20 CD4 FASLG TEK CX3CL1 MMP7 LAMP3 GZMB TNFSF14
